Source: Rummagene, which extracts columns of genes from supplementary tables. Genes are given as human symbols even where the study used another organism, and not in the table's order.

Genes (19): AGT ALB AR CALB1 CAV1 COL1A1 CYP3A4 DRD2 ESR1 GPT IGF1 IL10 IL6 LEP NGF NOS1 REN SHH TAC1
Column: ECAM2022-7242640.nxml--Betweenness
Caption: The top 20 ranked genes for each measure were identified as the crucial genes (**Table 2**)  The potential targets ranked by CytoNCA in the PPI networkAGTALBIL-10IL-1BDRD2IGF1LEPIL-6TAC1

Genes (19): ACHE AGT ALB AR CAV1 CNR1 DRD2 ESR1 GRIN2B IGF1 IL10 IL6 LEP MMP9 NGF REN SST TAC1 TH
Column: ECAM2022-7242640.nxml--Degree
Caption: The top 20 ranked genes for each measure were identified as the crucial genes (**Table 2**)  The potential targets ranked by CytoNCA in the PPI networkAGTALBIL-10IL-1BDRD2IGF1LEPIL-6TAC1

Genes (19): AGT AGTR1 ALB BDKRB2 CCL5 CCR7 CNR1 DRD2 ESR1 F2 IGF1 IL10 IL6 LEP MMP9 NGF SST TAC1 TH
Column: ECAM2022-7242640.nxml--Common_genes
Caption: The top 20 ranked genes for each measure were identified as the crucial genes (**Table 2**)  The potential targets ranked by CytoNCA in the PPI networkAGTALBIL-10IL-1BDRD2IGF1LEPIL-6TAC1

Genes (19): AGT AGTR1 ALB BDKRB2 C3 CCL5 CCR7 CNR1 CX3CR1 DRD2 IGF1 IL10 IL6 LEP MMP9 NMUR2 PF4 SST TAC1
Column: ECAM2022-7242640.nxml--Unnamed_7
Caption: The top 20 ranked genes for each measure were identified as the crucial genes (**Table 2**)  The potential targets ranked by CytoNCA in the PPI networkAGTALBIL-10IL-1BDRD2IGF1LEPIL-6TAC1

Genes (8): AGT ALB DRD2 IGF1 IL10 IL6 LEP TAC1
Column: ECAM2022-7242640.nxml--Unnamed_9
Caption: The top 20 ranked genes for each measure were identified as the crucial genes (**Table 2**)  The potential targets ranked by CytoNCA in the PPI networkAGTALBIL-10IL-1BDRD2IGF1LEPIL-6TAC1

Paper: PMC8916896
